Source: Rummagene, which extracts columns of genes from supplementary tables. Genes are given as human symbols even where the study used another organism, and not in the table's order.

Genes (25): ACY1, AFF2, AGA, AHI1, ALDH18A1, ALDH3A2, ALDH5A1, ALG1, ALG12, ALG13, ALG3, ALG6, AMT, ANKRD11, AP1S2, AP4B1, AP4E1, AP4M1, AP4S1, ARFGEF2, ARHGEF9, ARID1A, ARID1B, ARSA, ARX
Column: 40246_2020_281_MOESM1_ESM.docx-0-ACSL4
Caption: genes previously implicated in neurodevelopmental disorders. Gene list is available in Supplementary material (Table S**1**)  Additional file 1: Table S1. List of the 268 genes investigated. Figure S1. Whole-brain T1 anatomical scan of the patient. Frontal (left), sagittal (middle) and coronal (right) views of the anatomical scan of the patient described in the case report. Figure S2. GABA concentrations in occipital and somatosensory regions of interest. The patient reported in the case report is indicated by the dark red square. Data from ASD (orange) and neurotypical (NT – blue) groups (see [22]). iu: international unit. Somato: somatosensory

Genes (29): ASL, ASPM, ASS1, ATP7A, ATP7B, ATR, ATRX, BCKDHA, BCKDHB, BCKDK, BCOR, BRWD3, BTD, C12orf57, CASK, CBS, CDH2, CDH7, CDH8, CDK5RAP2, CDKL5, CEP152, CLCN2, CLN3, CLN5, CLN6, CLN8, CNTNAP2, CPAP
Column: 40246_2020_281_MOESM1_ESM.docx-0-ASAH1

Genes (29): CREBBP, CTNNB1, CTSF, CUL4B, CUX2, CYP27A1, CYP2U1, DBT, DCX, DDHD2, DEAF1, DEPDC5, DHCR7, DKC1, DLG3, DPAGT1, DPM1, DYNC1H1, DYRK1A, EHMT1, EP300, FGD1, FLNA, FMR1, FOXG1, FOXP1, FOXP2, FTSJ1, FUCA1
Column: 40246_2020_281_MOESM1_ESM.docx-0-CPS1

Genes (26): GALT, GAMT, GATAD2B, GATM, GBA1, GCDH, GCH1, GDI1, GK, GLDC, GPC3, GRIN2B, GUSB, HCCS, HCFC1, HDAC8, HEPACAM, HEXA, HGSNAT, HPRT1, HRAS, HSD17B10, IDS, IDUA, IGF1, IGF1R
Column: 40246_2020_281_MOESM1_ESM.docx-0-GABRB3

Genes (29): IL1RAPL1, IQSEC2, IVD, KANSL1, KCNJ10, KCNQ2, KCNT1, KDM5C, KDM6A, KIF1A, KMT2D, L1CAM, LAMC3, LAMP2, MAN1B1, MAN2B1, MANBA, MAOA, MBD5, MBTPS2, MCPH1, MECP2, MED12, MED13L, MED17, MEF2C, MFSD8, MID1, NEXMIF
Column: 40246_2020_281_MOESM1_ESM.docx-0-IKBKG

Genes (25): MYCN, NDST1, NDUFA1, NF1, NFIX, NHS, NIPBL, NLGN4X, NPC1, NPC2, NRXN1, NSD1, NSDHL, NSUN2, OCRL, OFD1, OPHN1, OTC, PACS1, PAFAH1B1, PAH, PAK3, PCCA, PCCB, PCDH19
Column: 40246_2020_281_MOESM1_ESM.docx-0-MMACHC

Genes (24): PDHX, PEX12, PEX6, PHF6, PHF8, PHGDH, PIGV, PLP1, PMM2, PNKP, PORCN, PPP2R5D, PPT1, PQBP1, PRODH, PSAP, PTCHD1, PTEN, PTPN11, PTS, RAI1, RBM10, RELN, RPS6KA3
Column: 40246_2020_281_MOESM1_ESM.docx-0-PDHA1

Genes (26): SCN1A, SCN2A, SCN8A, SETBP1, SETD5, SGSH, SHANK3, SKI, SLC25A15, SLC2A1, SLC35A2, SLC35C1, SLC6A1, SLC6A8, SLC9A6, SMARCA2, SMARCA4, SMARCB1, SMARCE1, SMC1A, SMS, SPTAN1, SRD5A3, STIL, STXBP1, SYN1
Column: 40246_2020_281_MOESM1_ESM.docx-0-SATB2

Genes (27): SYP, TBC1D24, TBL1XR1, TBR1, TBX1, TCF4, TIMM8A, TPP1, TRAPPC9, TSC1, TSC2, TSPAN7, TUBA1A, TUBB2B, TUSC3, UBE2A, UBE3A, UBE3B, UPB1, UPF3B, VLDLR, VPS13B, WDR45, WDR62, WWOX, ZDHHC9, ZEB2
Column: 40246_2020_281_MOESM1_ESM.docx-0-SYNGAP1

Paper: PMC7501624
